Source: Rummagene, which extracts columns of genes from supplementary tables. Genes are given as human symbols even where the study used another organism, and not in the table's order.

Genes (70): ILK, NEXN, KCNE1, CACNA1C, PRKAG2, PKP2, TNNC1, SNTA1, SCN5A, SGCD, PSEN2, EYA4, ACTN2, AKAP9, NKX2-5, LAMP3, DES, EMD, DSP, GLA, MYH6, PSEN1, ANKRD1, DMD, JAG1, MYH7, MYL2, KCNE2, RBM20, TNNT2, MYL3, MYOZ2, KCNQ1, MYLK2, CAV3, GATA4, TNNI3, ANK2, PLN, ELN, KCNH2, TPM1, ABCC9, DSC2, NOTCH1, TMEM43, CAVIN4, OBSCN, KCNJ5, TTN, ACTC1, TMPO, MYPN, KCNJ2, NOTCH2, LDB3, RAF1, VCL, PDLIM3, TCAP, SCN4B, NEBL, LMNA, RYR2, CRYAB, LAMA4, DSG2, FXN, BAG3, CSRP3
Column: jcdd-04-00006.nxml--Gene_Symbol
Caption: SKAT-O, all of which were also significant with SKAT, with the exception of DSG2 (**Table 3**)  Rare and common variant gene-based analyses of decline in LVEF following treatment with doxorubicin and trastuzumab, p < 0.05. Gene-based analyses were performed with SKAT, SKAT-O and SKAT CR (common/rare) functions. N.Marker All represents the total number of variants. N.Marker Test represents the number of variants used in the gene-based analyses (monomorphic variants are excluded). For the SKAT common/rare function, N.Marker.Rare is the number of analyzed variants with MAF < 0.025 and for N.Marker.Common, the number of analyzed variants with MAF < 0.025ILKTCAPDSC2VCLDSG2FXNDSPKCNQ1NEXNKCNJ2DMDOBSCN

Genes (12): VCL, KCNQ1, DMD, KCNJ2, NEXN, DSG2, TCAP, DSP, ILK, DSC2, OBSCN, FXN
Column: jcdd-04-00006.nxml--Gene

Paper: PMC5715703
